Gene lists read by software from the paper's tables and supplementary files (Rummagene). Names were converted to human gene symbols, whatever the organism studied; row order is not kept.

Genes (1134): APOO, PRELID2, GPD2, FAHD1, NDUFA12, NT5DC3, DNAJC28, HIBCH, MRPS31, SLC25A40, CHDH, NOA1, CA5A, MRPL41, SLC25A5, SLC25A47, NFS1, SNAP29, NNT, COQ3, LYRM2, QRSL1, ACOT2, NEU4, LIPT1, AGPAT4, ACSS1, MRPL55, NDUFB5, HSCB, CMC2, NT5M, BCL2L2, FTH1, GADD45GIP1, PHYH, NDUFS6, ACSM4, CPT2, ACSM1, MTHFS, MAOB, TXNRD1, NDUFA5, TOMM6, SLC25A38, GLDC, STOM, DNM1L, SERAC1, NDUFB8, NBR1, LONP1, ANTKMT, SUCLG2, FDX2, ECHS1, PUS1, DNAJA3, AASS, SLC25A36, HTRA2, PGS1, MPC2, NDUFAF6, AKAP1, SDSL, SLC25A31, SLC25A12, TK2, HMGCL, MRPL23, MISO1, OGDHL, DMAC2, ALDH5A1, MRPL49, MCU, MRPS27, ATP5MC1, RTN4IP1, SPHK2, PDHX, CRLS1, SPATA20, ACP6, PRIMPOL, PPTC7, SDHAF2, PDE2A, COX7A2, BCKDK, STARD7, COA3, HEMK1, TWNK, CA5B, ECHDC2, REXO2, ATP5F1B, IBA57, NLRX1, MRPL13, KGD4, ARMCX2, CHPT1, ATPSCKMT, TIMM21, MT-CO1, SCO2, MRPL21, COX10, PLD6, AIFM2, UQCRH, BOK, ALDH9A1, MRM3, MTCH1, NIT1, SLC25A30, NUDT6, NDUFS7, PISD, OAT, ACADL, DIABLO, ACACB, BCL2, MRPL53, GLUD2, GCDH, NUDT13, MRPL35, LYPLA1, MIX23, ACCS, RAB5IF, LARS2, SDR39U1, OPA1, RMDN1, DECR1, YBEY, BAD, PRDX4, PITRM1, COQ6, MRPL28, MRPL20, TIMM22, MCCC1, NDUFAF8, ATP5MC2, CYP11B1, SLC25A11, PDK2, MRPL51, NDUFA10, MTFP1, LETMD1, ISCA1, NDUFA8, SLC25A37, SND1, ATP5PB, MTPAP, DGLUCY, DMPK, FASN, ARL2, SLC25A18, FH, PPIF, TMEM205, OGDH, MTIF3, PARS2, DTYMK, ATAD3A, LYPLAL1, LETM2, HDHD3, MRPS7, OXLD1, MFN2, MPV17, GHITM, MTERF1, PTCD1, ALAS2, RPUSD4, SLC25A6, TOP3A, CRYZ, TFB2M, HINT2, AKAP10, UCP2, MRRF, MCCC2, PRDX3, PDHA2, MRPL40, NDUFB3, COA5, ALKBH1, NDUFAF7, ABCD2, NDUFS4, AFG3L2, SMDT1, CEP89, CMC4, PYCR1, TAMM41, TOMM40L, HIBADH, NDUFA2, ECH1, MTCH2, UCP1, MTARC1, EPHX2, SUGCT, MTRFR, ABCB10, CPT1A, PMPCA, ACSM3, NDUFB10, SLC25A1, MTX3, GTPBP10, COX6C, MSRB3, MRPL48, BNIP3, SLC25A15, MRPS15, IMMP2L, MPC1L, GUF1, NDUFA6, IDH3A, AUH, PDHB, ATP5MG, SLC25A39, ALDH6A1, CYP27B1, POLQ, TMEM126A, PNPT1, ACAD9, COQ7, MRPL47, ABCD3, PDHA1, TIMM8A, ARF5, UNG, HPDL, CCDC127, ALAS1, FASTKD1, GATB, PANK2, MRPL42, ABAT, MRPS24, MUTYH, IDI1, EARS2, GATD3, SLC25A41, ATP5PF, MOCS1, GLYCTK, SCO1, NDUFV3, MT-ND2, ABCB8, ATP5MK, LYRM4, RPUSD3, CASP8, BIK, MFF, ECHDC1, ACSL6, CCDC90B, MRPL50, ATP23, NUBPL, CMC1, NDUFB7, MRPL16, ALKBH7, CRAT, ALDH1L1, TRMT2B, LDHAL6B, ETFRF1, GSTK1, CROT, NUDT8, ECHDC3, MRPL22, TARS2, TMEM70, PCCA, NDUFA7, NDUFB11, CYCS, FASTKD5, HIGD1A, ACOD1, MRPL34, COA6, NDUFS2, TXNRD2, ALDH2, PDP2, PMAIP1, UQCR10, COQ4, TMLHE, SURF1, COQ10B, LACTB, FHIT, QDPR, STX17, EXOG, RMDN3, MTHFD2L, ACSF3, DNAJC30, ACSS3, CPOX, SEPTIN4, TOMM34, TOMM7, GARS1, BCL2L1, MUL1, MGARP, COX5B, ATPAF2, OGG1, OPA3, COMT, TSTD1, FPGS, NDUFA9, ABCB7, TIMM8B, MRPL39, HMGCS2, NAGS, SLC25A32, MRPS23, MRPS11, NIPSNAP1, NUDT2, ACOT7, OXSM, MRS2, MT-ND4, CHCHD5, COX6A1, TIMMDC1, LDHB, PRODH, MT-ND6, AURKAIP1, TOP1MT, UQCC4, MTIF2, PHB2, DHODH, SLC30A9, TOMM70, COA1, ABHD10, PDSS1, MLYCD, SSBP1, MSRB2, ETFA, GFER, COA4, MRPS33, OXA1L, APEX1, BCKDHA, HSPD1, SLC25A26, COX6B1, SLC25A42, MCAT, ARMCX3, POLB, HSD17B10, ALDH1L2, SDHC, TIMM13, SUCLA2, MRPS22, BCS1L, GLS2, FTMT, TMEM11, CYP27A1, SFXN2, DBT, SPR, UQCRC1, MARCHF5, LACTB2, ATP5F1D, OMA1, FAHD2A, PET100, C6orf136, ISOC2, SLC25A22, COX18, MRPS18B, NARS2, CASP9, MMADHC, IMMP1L, BID, NUDT9, ABCD1, PEX11B, MRPL24, NDUFB9, NDUFA13, ACADS, C1QBP, MRPL57, AHCYL1, NDUFA11, SLC25A14, TMEM143, DDX28, COX4I1, ACAA2, RIDA, TACO1, IVD, ECI2, IFI27, CKMT1B, COX8C, FASTKD4, TMEM65, MPV17L, MCUR1, MTFR1, GFM2, MCUB, METTL17, MRPS2, MT-CO3, MRPS35, HSPE1, ACSF2, CRY1, SLC25A4, SLC25A51, SARS2, ABCB6, MMUT, EFHD1, MRPS34, PDSS2, STYXL1, C15orf61, SETD9, ACAT1, MTHFD2, RAB24, VWA8, ACOT11, BPHL, MRPL32, TMEM14C, HAO2, RPIA, SDHAF3, FABP1, PIF1, COX14, SLC25A46, AGMAT, EHHADH, CSKMT, MCL1, NDUFB1, PRODH2, ADCK2, COX7B2, TRMT1, HADHA, DUS2, NLN, NDUFS3, OCIAD1, BBC3, CISD3, PRDX2, FUNDC1, FASTK, COX19, LYRM7, BCL2L13, SPIRE1, CKMT1A, CLPX, LETM1, SLC25A20, GATC, MPST, MRPL1, PNKD, UQCC3, UQCR11, MRPL52, GLRX2, C8orf82, RHOT2, PABPC5, SLC25A34, ACACA, LYRM9, L2HGDH, OXR1, MICOS13, PLPBP, COX15, MRPL33, UQCRQ, MIMS1, GLS, SLC25A48, TSFM, ABCA9, SLC25A19, MTX2, TRAP1, NDUFAB1, NIPSNAP3B, PDE12, DHRS1, PAM16, FDXR, HSPA9, UQCRB, DMAC2L, MRPL45, AFG1L, PTRH2, PRKN, CPT1B, ME2, RDH13, RNASEH1, PUSL1, RBFA, MTARC2, PTCD2, MYO19, SLC25A53, SUCLG1, MIEF2, NDUFA1, MT-ND3, COMTD1, ATP5ME, ACOT13, MICOS10, DCAKD, MIGA1, MTG1, HDHD5, NDUFAF1, TIMM23, PTCD3, NIPSNAP3A, PXMP2, MRPL15, COQ8A, ADCK1, METTL4, NDUFS1, UQCRC2, TMEM126B, MACROD1, TIMM44, DHRS2, PREPL, VARS2, SLC25A10, SFXN3, MT-CO2, SIRT3, ACSL1, TIMM10, GRHPR, GATM, NDUFC2, MIEF1, CDK5RAP1, AGPAT5, NDUFAF2, THNSL1, COQ9, HIGD2A, MICU3, MRPS18C, MCRIP2, GDAP1, HCCS, OXCT2, SLC25A45, AARS2, YME1L1, COX11, DHRS4, COA8, THG1L, ACOT9, FKBP8, TRIT1, ACAD10, FDPS, ATP5IF1, NOCT, MSRA, EXD2, STOML2, TRIAP1, MRPL18, TIMM17A, NDUFA3, NDUFC1, MRPL30, BOLA3, ARG2, MMAB, MICU2, ATP5F1A, PCCB, TOMM20L, SLC25A35, CHCHD2, GSR, DAP3, MRPL10, TOMM5, PLSCR3, TEFM, PRKACA, SYNJ2BP, PRELID1, DNA2, MDH2, UQCC2, GPX1, HAGH, LRPPRC, FECH, ATPAF1, SMIM20, SDHAF1, NDUFAF5, MRPS5, CAT, NIF3L1, CS, VDAC2, ATAD3B, PXMP4, DCXR, CLPB, SDHA, TSPO, FBXL4, SUOX, MRPS9, PPM1K, UQCC1, CYC1, HTATIP2, AK4, IDH3G, COX7A2L, DNAJC15, FAM185A, NIPSNAP2, SLC25A29, MTG2, TFB1M, SLC25A21, DELE1, MRPS14, MICU1, COQ8B, MGST1, NRDC, SLC25A33, ARMCX6, NUDT19, C5orf63, PDK1, ETHE1, SFXN4, ATP5F1C, BLOC1S1, CCDC51, SPRYD4, NUDT5, PHB1, METTL15, MRPL11, TOMM40, PC, TIMM10B, SFXN5, C2orf69, COX8A, MTX1, FKBP10, SLC25A52, TMEM186, ALDH4A1, HARS2, METAP1D, SFXN1, GLOD4, MRPS30, TRMT10C, COX7A1, AIFM1, SARDH, MTRF1, CBR3, SLC25A16, SLC25A27, GFM1, DARS2, MIPEP, VDAC1, GPAM, ACLY, ALDH1B1, TOMM22, OXCT1, WARS2, GPAT2, PDF, SMIM8, HSD17B8, GRSF1, APOOL, CHCHD6, GRPEL2, CHCHD1, OXNAD1, IDH3B, SLC25A24, GSTZ1, ACAA1, MMAA, MPC1, CPT1C, GRPEL1, ABHD11, CYP11B2, RSAD1, AMT, AGK, RCC1L, COA7, TUFM, POLG, NDUFS8, NFU1, CYB5R3, DNAJC4, SERHL2, PICK1, TMEM177, NDUFB2, MRM2, ERAL1, COX5A, AKR7A2, PNPO, MIMS2, MTFMT, GLYAT, COXFA4, PAICS, SOD2, MFN1, PDP1, AK3, MTERF2, SLC25A44, AGXT2, MTERF4, ACAD8, MCCD1, HTD2, HEBP1, HOGA1, CPS1, PMPCB, LYRM1, MRPL2, POLDIP2, NDUFB4, SPHKAP, CLYBL, SIRT4, GLUD1, YRDC, TOMM20, TIMM17B, KYAT3, PRXL2A, POLRMT, COX17, MRPL38, MYG1, MTRF1L, AKR1B10, TXN2, MRPL27, TIMCC, QTRT1, MRPL3, RHOT1, RECQL4, FIS1, MRPL17, AIFM3, TTC19, NDUFAF3, NADK2, TST, PRDX5, MTERF3, MARS2, AGXT, MRPL19, ATP5PO, SAMM50, RDH14, MRPS25, GUK1, PTPMT1, PDK3, SDHD, OSGEPL1, AMACR, NMNAT3, ATP5PD, DMAC1, MTRES1, NSUN2, PARL, GCAT, TIMM29, BCL2A1, MRPL44, FOXRED1, ATAD1, MALSU1, TIMM9, COQ5, DLST, MTO1, CHCHD10, THEM4, MRPS21, MRPL9, SPTLC2, PNPLA8, TRMT5, OSBPL1A, NAXE, NGRN, ACADVL, OCIAD2, MRPL14, IDE, DLD, ETFB, PINK1, CARS2, PPA2, PCK2, DNAJC11, TIMM50, BCL2L10, BCKDHB, TRUB2, MECR, METTL5, PGAM5, ACSM2A, DNLZ, MT-ND4L, DHTKD1, MRPL43, ETFBKMT, MT-CYB, MRPL58, MRPS16, HSD17B4, LIPT2, FASTKD3, DHX30, PYCR2, CKMT2, ARMC10, ADCK5, ASPNAT, MRPS6, SHMT2, DMGDH, D2HGDH, TRMU, XPNPEP3, MT-ATP6, PET117, COQ10A, COXFA4L3, RFK, SLC25A28, ECSIT, PRORP, COX7C, HSDL2, ELAC2, GTPBP3, SOD1, VDAC3, MCEE, MRPS18A, MT-ATP8, COX16, THEM5, ACADM, ME3, FMC1, BCAT2, ETFDH, MAVS, PDPR, DNAJC19, ALDH18A1, PTRH1, DBI, MRPL46, SDHAF4, ALDH3A2, NME6, CYP24A1, NDUFB6, NAXD, BNIP3L, ATP5F1E, BDH1, ADHFE1, SELENOO, SUPV3L1, FAM162A, METTL8, MRPL36, SIRT5, IMMT, KARS1, CHCHD3, TCAIM, MGST3, SLC8B1, PDK4, ECI1, MT-ND1, VPS13D, MRPL37, UCP3, GTPBP6, HADH, FDX1, LIAS, SLC25A3, ADCY10, TSTD3P, RTL10, NME4, ACO2, USP30, DGUOK, SPATA19, CYB5B, NSUN3, DUT, UQCRFS1, PIGBOS1, MGME1, SLC25A13, DLAT, DHRS7B, MRM1, COX6B2, MTHFD1L, SPG7, IDH2, ISCU, FARS2, NTHL1, MT-ND5, ENDOG, GLRX5, NT5DC2, LIG3, LDHD, SLC25A25, PRDX6, PCBD2, GCSH, MRPS10, SDHB, PLGRKT, GPX4, SQOR, CMPK2, MTFR1L, CBR4, MRPS17, NDUFV1, ACADSB, BCO2, ALDH7A1, ATP5MF, ROMO1, TRMT61B, ACSM5, CHCHD4, CYP11A1, ISCA2, OTC, HINT3, YARS2, MRPS12, CISD1, NIT2, RARS2, HINT1, MPV17L2, ACAD11, MAOA, RMND1, ANGEL2, MRPL12, PTGES2, COX4I2, GOLPH3, BAK1, SLIRP, COX7B, NDUFS5, CHCHD7, MRPS28, PTGR3, COX20, HADHB, KMO, PPOX, NDUFV2, PRELID3B, BOLA1, CLPP, MTFR2, TDRKH, IARS2, TFAM, MRPL54, SLC25A43, AADAT, HSDL1, BCL2L11, MRPS26, GPT2, ARMCX1, SLC25A23, BAX, ACSM2B, FLAD1, COX6A2, PARK7, PRELID3A, FXN, NSUN4, MIGA2, MAIP1, CASP3, SCP2, POLG2, GOT2, PYURF, ATP5MJ, LAP3, FUNDC2, MRPL4, COASY, FASTKD2, NME3, AK2, TRNT1, STAR, ATP5MC3, NDUFAF4, PRSS35, COQ2, ATP5MF-PTCD1
Column: elife-78654-supp2.xlsx-MitoPathways-Gene_Symbol
Caption: 1, separated by tabs for each graph. The mitochondrial proteomics dataset is provided in **Supplementary file 2**  Mitochondrial proteomics dataset used to generate Figure 7E-G, Figure 7—figure supplement 1F

Paper: PMC10027318
